Paper: PMC4608100
Gene lists read by software from the paper's tables and supplementary files (Rummagene). Names were converted to human gene symbols, whatever the organism studied; row order is not kept.

Column: 12864_2015_2013_MOESM1_ESM.xlsx-Additional_File_1-Unnamed_2
Genes (104): MCM3AP EDEM1 PDLIM1 PPIC SELENBP1 P4HA2 CRY2 MLLT6 RPL3 ITM2B SH3GLB2 TRAPPC2 CA5B RPS19 RPL31 RBL2 FNDC3A CNOT10 FAM3C GCH1 CTSB NCS1 PRPF40A TSPAN3 WNK4 DPYSL4 RPS23 SGTB HDLBP CD244 ANXA5 EEF1B2 HSD11B1 NME2 KDELR2 ALDH3A2 UFM1 RPL21 SLC5A1 RPL11 CD63 RPS24 SNX14 ATF7IP TMEM106B DAP RACK1 ENO4 NELFA PUM2 PDIA5 EEF1D SQSTM1 HPX RCN2 DPH5 FERMT1 GNS EIF3D TPD52 MBNL1 TMEM87A FCGBP TXN EPRS1 MTX2 CHP1 COL10A1 SLC25A51 UBE2D3 AP1G1 HSDL2 SORD EIF4EBP1 SH3BGRL TP53INP1 PSMB4 ALDOC LAPTM4A EIF4A2 GMPPA TGFB3 LIMCH1 CLC TDRD9 PHGDH PABPC1 SLC39A13 FBN1 PLBD1 TMBIM4 MED1 ZC2HC1C R3HCC1 BBS12 MXI1 MARS2 RCBTB1 SERHL2 CELF2 TMEM63C TNFSF10 ADAMTS1 YBX1
